Paper: PMC4168023
Source: Rummagene, which extracts columns of genes from supplementary tables. Genes are given as human symbols even where the study used another organism, and not in the table's order.

Column: 40272_2014_Article_81.nxml--Diagnosis
Caption: in the cohort ATU in order to receive Pheburane®. Of the 25 admitted (Table **1**)  Patients’ characteristics at inclusion in the cohort ATUASSOTCCPSHHHASLLPI
Genes (5): ASL ASS1 OTC SLC25A15 SLC7A7
